Paper: PMC8984160
Source: Rummagene, which extracts columns of genes from supplementary tables. Genes are given as human symbols even where the study used another organism, and not in the table's order.

Column: fgene-13-856393.nxml--Gene
Caption: cohorts. Subsequently, univariate Cox regression was performed to screen SLC genes associated with survival (**Table 2**)  Univariate Cox regression was performed to screen SLC genes associated with survivalSLC7A1SLC26A6SLC25A19SLC26A2SLC22A15SLC2A5SLC16A3SLC13A4SLCO2A1SLC22A5SLC10A4SLC36A1SLC5A11SLC38A6SLC17A8SLC7A11SLC7A6SLC39A10SLC6A3SLC6A8SLC30A3SLC35E4SLC47A2
Genes (23): SLC10A4, SLC13A4, SLC16A3, SLC17A8, SLC22A15, SLC22A5, SLC25A19, SLC26A2, SLC26A6, SLC2A5, SLC30A3, SLC35E4, SLC36A1, SLC38A6, SLC39A10, SLC47A2, SLC5A11, SLC6A3, SLC6A8, SLC7A1, SLC7A11, SLC7A6, SLCO2A1
